Paper: PMC7957170
Gene lists read by software from the paper's tables and supplementary files (Rummagene). Names were converted to human gene symbols, whatever the organism studied; row order is not kept.

Column: JCMM-25-3063.nxml--Gene_name
Caption: All significantly differentially expressed proteins identified in the LC‐MS analysis are listed in Table **2**  Up‐ or down‐regulated protein between POAG combined cataract and CataractNRP1RELNPROCPKMCOMPNPC2TNCB2MCD163DSTLY6ELECT2ATP6AP1PRG4GNPTGPCSK1NLRRC4BNEU1SFRP2FRZBSNED1CHI3L2HABP2NID2COTL1MGAT5REG3ADSC2LAMB2CAPGTKTMST1S100A4CPN2LBPDSPCPN1NID1TXNLDHBSERPINE2ANXA1CRPIGHMF10SLITRK3VSTM2BTDP2IGHV3OR16‐9LSM4UBBCDH5GDF11STXBP5GRIA4SLC3A2SEMA3FADH7ALBSLITRK2IGHV3‐38EPDR1NTMKRT82SEMA4BCPB2AEBP1SELENBP1FSTL1PLOD1KRT85TPI1CRYBB1CRYBA4CRYBB2SERPINB6S100A7CRYGSIDSGSTP1CRYGDS100A9CRYBA1KRT6BAPOBANGCRYAAIGHV2‐5IGLV1‐40IGKV1‐33CA1FCN3LEFTY2IGHV1‐3IGHV2‐26IGLV8‐61
Genes (87): NTM LY6E LAMB2 TXN FCN3 SNED1 PROC CDH5 LRRC4B HABP2 ATP6AP1 COMP CRYAA TKT CPB2 LDHB SELENBP1 MST1 PCSK1N CD163 NEU1 EPDR1 GDF11 IDS S100A9 TDP2 DSC2 SLITRK2 PRG4 GNPTG TNC LEFTY2 PLOD1 CRYGD ALB SLC3A2 S100A4 CAPG CHI3L2 CRYBB2 SEMA4B SFRP2 VSTM2B CRYBA4 S100A7 NID2 RELN NRP1 CRYBA1 KRT82 CRYGS STXBP5 LBP MGAT5 FRZB SEMA3F AEBP1 B2M DSP GRIA4 GSTP1 CRP CPN2 ADH7 FSTL1 SLITRK3 APOB ANG CRYBB1 LSM4 NID1 LECT2 KRT85 SERPINB6 TPI1 PKM SERPINE2 F10 NPC2 UBB DST REG3A COTL1 CA1 ANXA1 KRT6B CPN1
